Paper: PMC12902732
Source: Rummagene, which extracts columns of genes from supplementary tables. Genes are given as human symbols even where the study used another organism, and not in the table's order.

Column: AOR-49-1845.nxml-TABLE_1-Level_of_injury
Genes (7): C6, C3, C2, CD6, C5, SLC25A5, C4A
